Paper: PMC7351636
Gene lists read by software from the paper's tables and supplementary files (Rummagene). Names were converted to human gene symbols, whatever the organism studied; row order is not kept.

Column: tvst-9-3-16_s004.xlsx-Supplementary_Table_S1-Unnamed_2
Caption: capillary data with 88 and Schirmer strip data with 592 unique proteins (Fig. 2a). **Supplementary Table S1**  Supplement 4
Genes (916): RAB10 PREP AHCY MUC5AC EIF6 TPD52 PSMD13 IQGAP1 GNPTG SCRN1 ST13 AGT S100A11 HPX RPS4X GLO1 GMPPA CA13 SUMO4 FTH1 SPARCL1 ERAP1 PLTP SERPINA1 PSME2 LRRC47 CAPN1 RPS25 KRT1 ATP6V1A TOM1 TPI1 MELTF RPLP2 RPL7 NUCLEOLIN AHNAK KRT6A TACSTD2 LYPD2 ISLR2 ARF4 UFC1 MAT2A RPL27A PSCA PPIA IVL ECHS1 S100A9 GC SNRPD1 CHID1 MUC4 PCBP1 PEA15 PTER APOA1 LASP1 RPL10 PSMC2 PGM1 SEC22B HUWE1 CDC42 B2M HSP90AB1 AHSG GDI1 DCXR EFHD2 EIF5A FN1 TUBA4A ALPL PAFAH1B2 OLA1 ARHGDIA MFGE8 PLS1 MCFD2 PRPSAP2 XRCC5 GMPR2 HSPA8 PMM2 NAPA MAPK13 RPLP0 SLC4A4 TUBB ISG15 NAP1L1 DSC2 PSMA1 CFI ATP1A1 ACP1 KRT13 SDF4 ADK GPX3 EML2 UGP2 RAB7A CAPNS2 CCDC6 CFL1 ORM2 ANXA3 TMED9 RAP1B PPL ANXA1 SNX6 PDCD6IP PSMB10 CTSD TXNDC5 LIMA1 CEACAM7 ABRACL WFDC2 ITIH4 GAPDH APOA2 ALDOA SNX12 PSMB1 UBE2D3 PRSS1 MDH2 ANXA4 H1-0 SHPK CST1 GLUL HSPD1 NT5C PDLIM5 GOT1 HARS1 SERPINB3 SCGB1D1 BLVRB PGM3 PI3 CORO1A CCT7 S100A14 FBXO2 CCT2 RPL14 TKT AKR1C1 PCBD1 SETSIP GLG1 PKM CAND1 MPST NOL3 QDPR CUTA CPNE1 SFPQ CRIP2 MYL6 GLOD4 LAP3 NUBP2 ATP2A2 KRT19 NUTF2 TSTD1 S100A8 CXCL17 H3C1 AQP5 PSMD4 CTSH SERPINC1 HADHA PIGR APEH RNH1 SOD3 LMNB2 GBP1 TRIM16 AMY1A ATP6V1E1 CTSB TPP1 TXN CALML5 SND1 CCT5 AMY2A FABP5 USP5 APOH CD55 BCAP31 CALM3 RNPEP LTF HSPA12B MB SELENBP1 S100P ANXA7 ADGRV1 RAC1 CANX TAGLN2 RAB11B EVPL GM2A LDHB DDX3X SERPINB4 ARPC3 AKR1A1 GPX1 DPP3 DERA CTSG COPB2 TYMP ELANE KPRP PTGES SERPINA3 PSAP PEBP4 NPEPL1 HEBP1 TGM2 CSTB SLC12A2 RPSA PSMD2 AGR2 C4A CFHR1 BKGD HSPA1B TNFAIP8 CDC37 RAB1B SNRPD3 CST4 GALNT7 OTUB1 PSMA2 GSTP1 ATIC GPI HPRT1 ZG16B SLC25A5 SERPINB12 PSMC3 PPIB TPT1 GNB1 AMBP PGK1 LMNA PABPC3 GLRX RPL10A EIF4A1 DMBT1 ACTC1 ALDH1A3 YWHAG SH3GL1 LACRT APCS LHPP GSR PPP1R7 PSMA5 PROM1 ADH7 DDAH1 IL18 RPL24 TXNRD1 RPL30 CBR3 PDCD10 HGS RO60 PSMD14 H2AC6 SERPING1 PRSS8 LTA4H G6PD MVP GGCT CFB PITPNA COPB1 PDIA3 GRHPR PODXL SAA1 PSMA6 COL14A1 APOC2 NACA PSMA7 LYPLA1 RAB2A KIAA0319L EIF2S1 LDHA HMGN2 PRR4 GP2 C3 RPL12 CSTA IFIT3 SELENOP BID LTBP2 KRT78 PFKP COXFA4L3 SCGB2A1 H2AC18 CST5 APOL1 C9 PGLS EIF4H GCNT3 SLC25A3 GYG1 FGB HSPB1 HNRNPC SMS TF GFPT1 MYL12A KRT36 ATP5F1B SH2D4A RUVBL2 PLIN3 COX5A KYNU CAPS PFDN1 C8G JUP PDCD4 LGALS3BP PRDX5 FLG2 AHCYL2 CRYZ VCL ARL8B CAPNS1 A2M SERPINI1 RPS18 RPS10 TWF1 SNX2 MAPK1 PLS3 RPLP1 CANT1 GSTA1 HDGF TPM3 S100A10 SKP1 RPS3A RPL38 ORM1 H1-4 CCT4 FBP1 TTR KRT4 HNRNPA2B1 AHSA1 PPP2R1A TSN TUBB3 HSP90B1 OSTF1 RPS8 ANXA5 RTCB ARPC5L NDRG2 PLA2G2A RPS28 QSOX1 RHOA CAPN2 CTSL DDB1 NIT2 RCN1 TUBB4B SHMT1 CES1 ATP6AP1 ARPC5 TMED10 SSH3 NAP1L4 GSDMB CHI3L2 CCT3 ARL6IP5 RNASET2 RPL26 NSF HP PLG LXN PSMA4 ATP5F1A DUSP3 KNG1 CYRIB KRT14 PSMC1 CLIC1 SLK JCHAIN KRT6B CRNN RARRES1 CST3 PGAM1 S100A6 NARS1 HNRNPK CCT8 FAM3D STIP1 SCGB2A2 GPD1L PPIC FAM114A1 FOLH1 MTPN CCT6A DKK4 GOT2 SERPINB6 C8A UBE2V1 H2BC18 SCIN PSMB2 CAST RBP4 PTGES3 RPL15 ANPEP HLA-B UBA1 PRDX6 PGLYRP2 RANBP1 ASAH1 EEF1A1 PDLIM1 IL19 COPZ1 CP ITIH2 KPNB1 CAPZB DBNL PCMT1 ENO1 DDT AKR1B1 KRT17 CPNE3 DNPEP EEF1B2 C5 APOD CTSC GSTM5 GALNT5 PRDX2 AP2A1 PIP MTAP YWHAE WDR1 SFRP1 AGER ARPC4 PFN1 ALB TALDO1 PRKAR2A CD14 ADH5 PPP2R2A HBB SERPINF2 C4BPA PYGL VCP PDCD6 PRDX1 H3C15 CUL3 DYNC1H1 PFKL MYH9 RPL11 FUT5 NQO1 CRYM COMT UPK3BL2 NAPRT VIM BPNT1 SOD2 RPL22 S100A7 MPO IPO5 MSN RPS19 ARPC1B B4GALT1 UCHL3 CAP1 DSP ACTN1 PRDX4 MACROH2A1 CA2 CD44 IMPA1 ALAD PAICS HSPA5 CORO1B CTSS ALDH9A1 SDC1 AZU1 NIBAN2 F2 SERPIND1 HPR CALML3 DEFA1 OPRPN NAGK COPA C1QB CTSF DPP4 F12 SERPINF1 AZGP1 SCEL APOF HEBP2 ANG RPL4 PSMB6 ACTN4 SFN GFUS LAMP1 AK1 DCTN1 WARS1 NPM1 ALDH1L1 CTPS1 TUBA1B NUCB1 PYGB RPS14 RPN1 MIF KRT5 LSR LCP1 KRT10 S100A13 NHERF1 YWHAQ RNASE3 ARHGAP1 MYH14 KIF5B LGALS7 CPN2 HP1BP3 RPS12 ARF1 MUC16 HLA-DRB1 PSMA3 TXNDC17 CMPK1 CAPZA1 ANXA8L1 ARPC2 MTHFD1 KRT9 FKBP1A NAMPT ACTR2 CA8 MUC7 TLN1 NANS APOB P4HB ALDH1A1 MDH1 CYB5R3 EIF3F ACTR3 YWHAH SMR3B ADIRF TPM4 GSS GLUD1 RPS7 FBP2 ALDH7A1 GDI2 GNAT1 LGALS3 FMOD HBA1 ALDH16A1 ATP5PO BAX SQOR PDXK NPC2 RBP1 GOLM1 PARK7 EHD3 PKP1 SCRN2 MSLN CBR1 KRT3 CFH YAP1 DCTN2 ARRB1 ARHGDIB PRKCSH DDI2 C6 PTGR1 VDAC2 RPS5 PSMC6 CNDP2 RNASE4 PGD ADH1C NCCRP1 GRN STAT1 LYZ EEF1D FUCA1 PON1 STK39 TP53I3 TECR SH3GLB1 ESD VWA5A TCP1 ACTBL2 SLC34A2 ACTB ACO1 DEFA3 H4C1 KRT24 HYOU1 MYG1 PGM2 PSMC5 LPO HSPG2 TBCA KRT31 XPNPEP1 VTN ASPRV1 DBI ANXA11 ATP6V1B2 PPP1CB PSMB9 APOM PHYHD1 ARL3 APOA4 PSME1 GNPDA1 AKR7A2 RHOC TUFM C1S GMPPB SOD1 C4B KRT7 DSTN CHMP4B PPA1 RAB5C MYO6 RPS11 HSPA13 PHGDH TUBA1A ST6GAL1 SUMF2 ABHD14B RPS16 CLIC6 PITPNB STOM MUCL1 CDH1 KRT72 PEBP1 SPTAN1 FGG KRT82 LOC102723407 ACTG1 NME2 SEC23B PFDN6 LYN KRT33B HSPA4 ASS1 BAG1 NUCB2 H2BC14 LCN2 YWHAB IL1RN NAT1 FOLR1 APOE CRIP1 DNAJC3 KRT18 ANGPTL1 GSTT1 SMR3A GSN RPS2 CASP14 CST2 PRR27 COPG1 KERA APOBEC3A SEC31A KRT16 CD59 SRP68 APOC3 ATP6V1F RTRAF MAPK3 EEF2 MYLK GMDS RAN ANXA2 ERP29 GSTZ1 CTSZ PLEC KRT12 AFM ALDH3A1 CRYAB UBE2N SH3BGRL MAT2B CLU SULT1A4 CAPG MX1 HNRNPH2 CAPZA2 CAMP BDH2 THBS1 RAD23B GANAB SIL1 KRT83 GSTO1 C8B F11R SLPI A1BG APRT TCN1 CALU PFN2 GALM SERPINB1 RAB27B LCN1 SERPINB5 FGA HINT1 RPL18 HSP90AA1 HMGB1 NPEPPS H1-5 ST3GAL1 CLTC YWHAZ IDH1 DDX1 ANP32B OS9 TMEM205 ENOPH1 NIBAN1 PLOD1 RPS17 PSMD12 EPHX1 RPL23A FARSA PHPT1 PRKCD SPR KRT2 H3-3A HTRA1 EZR RPL23 AARS1 CNPY2 AKR1C2 TIMP1 LMAN1 EEF1G DCD NSFL1C SORD MAP2K2 PSMB8 PAFAH1B1 PTRHD1 LRG1 PSMB3 TNFSF13 RPS3 FAM3B LANCL1 DAG1 LSP1 KRT8 UBA52 PYCARD CRABP2 RBMX CALR HRG CPPED1 CASP1 RPL8 ADSS2 KRT77 S100A4 SCGB1D2 ELOC ITIH1 BLMH RAB25 SERPINA6 DARS1

Column: tvst-9-3-16_s004.xlsx-Supplementary_Table_S2-Unnamed_2
Caption: capillary data with 88 and Schirmer strip data with 592 unique proteins (Fig. 2a). **Supplementary Table S1**  Supplement 4
Genes (778): MIF C7 KPRP EZR ACTB PSMA6 LGALS3BP RPS25 UGP2 SERPINF2 PTGR1 GMDS GANAB ALDH7A1 HSP90AB1 NAGK KRT4 SORD LCP1 PGM1 PPM1A KRT31 ADIRF H1-5 CAPNS2 CPPED1 CORO1B CAPZB SIL1 ATP6V1H GSTA2 PRDX5 RAB10 GLO1 PPL AGR2 KRT8 ENO1 YWHAE PSMA7 PRDX1 RPL13 F2 CAPS VTN YWHAH LTA4H ALDH3A1 TPI1 ACO1 APOD NAPRT SHMT1 EIF5A TALDO1 TTR SCEL VCL FN1 STOM PDLIM1 HPR FBP2 SQOR SFRP1 APOL1 SERPINA1 NQO1 EEF1G PPP1CB TPM4 CCT8 PFKP LXN CCT6A CBR3 SERPINA3 QSOX1 F11R HNRNPU SDF4 S100A8 KYNU GSTP1 EEF1D TCP1 CCT7 ACTR2 DEFA3 PSMB4 TPP1 MYL12A KRT1 UBA7 C1QC C4A RPL27A TUBB2A LCN1 RPS18 CHI3L2 BDH2 GLUL CAND1 RBMX GRN PDCD6IP RAB1B TACSTD2 KPNB1 SPRR3 KRT78 CST1 PLA2G2A DBI PAFAH1B1 KRT10 ARPC4 TAGLN2 AFM PSMB8 EEF1A1 RAC2 MTAP CRYZ ARL3 GSN ALDH1A1 PRDX4 SERPINA6 CAST HNRNPM KRT16 A2M CAP1 PON1 PPP2R1A LYZ CTSS WDR1 RPL11 ARHGDIA NDRG1 SCGB1D1 CALR ANXA5 NANS CEACAM7 SEPTIN7 PCMT1 TSN CD9 GRHPR MYH9 ANXA11 ALAD LRG1 HSPA8 UGDH SH3BGRL PEBP4 SERPINB12 NUCB2 TUBA4A RBP1 TXNL1 DEFA1 CRIP1 PAFAH1B2 PPIB CAPN1 NME2 ASPRV1 TKT GYG1 KNG1 RPS10 THBS1 CP ACTG1 ARHGDIB DPP4 TP53I3 CSRP1 STIP1 GPX1 PKP1 ABRACL EEF1B2 PDIA6 APOA2 PGLYRP2 ALDH1A3 STK26 RPL22 CEACAM6 TGM2 TUBA1B TXNDC5 ANXA2 CFHR1 C4BPA ATP6V1B2 IVL RAB5B S100A7 SFN UBA1 CCT3 GALE AKR7A2 MPI CALML3 CD5L PFN2 PSMB9 PFN1 TYMP GFUS DAG1 YWHAB PSMB1 KRT2 RPS13 PRDX2 PAM H1-0 S100A6 CD44 ATP5F1A RPL24 ANG HNRNPH2 NSF PSMD14 PGM2 GDI1 AZU1 YWHAG UAP1 MUC16 MACROH2A1 EVPL CFB ATP6V1E1 IL1RN CAPN2 EHD3 ATIC PYGB SEC31A ARPC5 EIF2S1 HSPD1 HNRNPA2B1 SAA4 PTRHD1 ACTN4 CANT1 NUTF2 DDX39B LHPP MFGE8 B2M PDXK SOD2 OAF COL14A1 APOC1 SH3BGRL3 ADH7 PHGDH RABGGTA ARF6 SLC25A3 HYOU1 ELANE ANXA1 CBR1 CALML5 DBNL MTPN APOB HBB FGB RAB27B APEH NT5C JCHAIN HTRA1 MSLN CORO1A CCT2 ATP5F1B ATP6V1A RNH1 ALB RPL30 PSMC3 APOH HSPA12B APRT KRT7 SERPINF1 PLTP PITPNB CPB2 IPO5 PRR27 PCBP1 ADK PMM2 KIAA0319L AK1 HEBP1 HSPA5 KRT24 ARPC5L BLVRA AQP5 PPP1R7 CALU CAPNS1 PARK7 NDRG2 PGD MCFD2 CTSC SERPINB9 KRT12 G6PD APOC3 SCGB2A1 TPT1 MYDGF BTD ADH1C CDH1 CRYM SOD3 CLEC3B A1BG PAFAH1B3 ASAH1 PSME2 BLVRB HNRNPD ALDH16A1 TUBB HRG FMOD PYGL CCT4 AMY1A MYL6 YWHAQ GOLM1 PRDX6 PODXL PDCD4 ADSS2 RCN1 AKR1C2 PROM1 DSC2 TXNRD1 LUM HSP90AA1 FGG ARPC2 CFI P4HB MAPK1 C3 MPO UPK3BL1 DMBT1 PGAM1 PSMA4 ARF1 TXN SERPING1 EIF4E PREP DSTN GPI GLOD4 KRT77 MDH1 PEA15 GNPTG SERPINA7 SERPIND1 TXNDC17 S100A9 RPS4X ALDH1L1 MUC7 PSAP CD55 SERPINA5 OLA1 RPS20 SYNCRIP KRT33B CFL1 S100P LASP1 NEDD8 APOA4 CTSF ITIH1 APOBEC3A CCDC6 TES AGER PLS3 LSR GMPPB HSPG2 GSR TF RPS23 PSMB10 PUDP KRT13 PSMC2 VPS4A AKR1A1 SERPINB8 PPIC PBDC1 FABP5 MELTF TLN1 SERPINB3 APOA1 ALDOA C2 DDT RAD23B COMT ST3GAL1 PRSS1 CUTA ADGRV1 CTSD UBE2NL RPS14 CLU ANXA7 PRKCSH HNRNPC RNPEP ERAP1 SCGB2A2 ITIH2 PSMA2 APOC2 H3C15 CPNE6 PSMA5 MB ANGPTL1 SERPINB6 PPP2R2A SLC34A2 APOE GDI2 NIBAN1 H2AC18 GALM CD14 PLIN3 SOD1 LTF CHID1 CARHSP1 OTUB1 ARPC3 HSP90B1 FKBP1A KRT9 IFIT3 C5 LSP1 H2BC9 AMBP SMR3B C8G NPEPPS SLC25A5 IGLL5 SEC13 SUMO2 SAA1 KRT5 SCRN1 STARD10 NUCB1 APCS RPS15A HPX ACTC1 PPP2CA GSTZ1 FGA AZGP1 CST5 RACK1 RPLP2 NIT2 BAX RANBP1 C9 TIMP1 NHERF1 PSMC6 MAT2A ST6GAL1 RPL14 LGALS3 MX1 AHCY NIBAN2 LPO CLTC ANXA6 RNASET2 MUCL1 FETUB PLOD1 LYPD2 SERPINB5 BZW1 RPL27 KRT14 ORM1 H2BC17 B4GALT1 TBCA USP5 SCRN2 LMNA PGLS FLG2 STAT1 NAP1L4 RPL23 UBA52 OS9 PRTN3 GSTO1 RAB3A ORM2 NIT1 ALDH9A1 HMGB1 DPP3 F12 ZG16B HLA-B YWHAZ COPG1 C1S PLG MDH2 PPA1 HSPA1B PSMB6 TCN1 CRABP2 ITIH4 PFKL CST2 CST4 DCTN2 PSMD2 AHSG FUCA1 BPNT1 CDC42 SERPINC1 CFH RPSA ARCN1 LCN2 IDH1 HP ERP29 PIP RBP4 GUK1 H4C1 LAP3 PSME1 CTSZ CCT5 AP1M2 APOM CD59 RAB5C HEBP2 CST3 PTMS ABHD14B DNPEP HSPA13 MMP7 KRT82 GCNT3 CAPG EIF6 ACTR3 FUT5 PSMB2 AGT WFDC2 EIF4A1 CTSG HBA1 SELENBP1 KRT6A KRT86 GPD1L RPS28 CXCL17 C1orf116 IGFALS DCXR PFDN2 EML2 ARF4 SCIN ANXA4 GNPDA1 LAMP1 AHNAK PSMA3 HSPA4 RAB11B C4B CAMP SERPINA4 H1-4 RAN LMAN1 ALOX5AP DDI2 GFPT1 CNDP2 PRR4 ADH5 LACRT BLMH CAPZA1 RAB2A KRT17 CASP14 EFHD2 TPM3 PKM S100A11 PSCA CMPK1 ANXA3 UMPS AKR1C1 CTSB SNRPD3 DKK4 USP14 ASS1 KRT19 MYH14 PIGR CTTN KRT6B PEBP1 PSMB3 WARS1 GLRX TPSAB1 CPN2 SERPINI1 NAMPT CTSH RPS8 GGCT DNAJC3 TNFSF13 NPC2 SPARCL1 MSN JUP LDHA RPL18 VAT1 PSMD4 CALM1 GC HINT1 CSTA VDAC2 OPRPN PYCARD VDAC1 CAPZA2 RPLP0 ACP1 GNAI2 CSTB FBP1 ARL8B KRT18 RAP1B HADHB XPNPEP1 PRSS8 RPS16 PDIA3 GOT2 TPD52 DERA KLKB1 KIF5B SLPI HSPB1 GSS CLIC1 PSMD3 PSMA1 MUC4 NSFL1C GPX3 TWF1 PGK1 PTPA RARRES1 IQGAP1 CRYAB C1R GAPDH QDPR SERPINB4 SHPK VCP UCHL3 LDHB MUC5AC RO60 S100A4 KRT3 EEF2 RPS9 FTL SSH3 SCGB1D2 FOLR1 SERPINB1 DCD NCCRP1 SMR3A PI3 SUMF2 KRT36 TPD52L2 LTBP2 CRIP2 FAU RNASE4 PDIA4 VIM DDAH2 MVP PPIA TUBB4B DSP

Column: tvst-9-3-16_s004.xlsx-Supplementary_Table_S3-Unnamed_2
Caption: capillary data with 88 and Schirmer strip data with 592 unique proteins (Fig. 2a). **Supplementary Table S1**  Supplement 4
Genes (394): ENSA CD59 CDC42 PDLIM1 S100A6 EVPL CLU DNAJC3 PRSS8 CLIC1 SEPTIN7 SCGB2A2 ADH7 PGLS EFHD2 ARL8B SERPINB1 SHMT1 CEACAM6 TALDO1 PIGR ALDH1A1 YWHAH RPS20 RBP4 LTBP2 CAPN1 SQOR TBCA ALDOA TUBA1B MYH14 PSME2 SMR3A MSLN ORM2 RNASE4 CARHSP1 YWHAB HSP90AA1 ASS1 UBA1 GUK1 TUBB4B TUBA4A TPI1 CALML3 C2 F12 S100A4 TYMP RAB10 RPS10 CAPS CTSZ RNASET2 FABP5 CTSS TCP1 YWHAG CD44 FBP1 SMR3B KRT82 APOA1 EIF6 ATIC GBP1 EIF4A1 FBP2 KNG1 CANT1 KRT1 RAB5C RPS13 DMBT1 EZR ORM1 PDIA3 KPRP KRT19 LACRT CSRP1 ATP5F1B IVL LTF TUBB HSPG2 RPLP2 GSR SFN ANXA4 SLC25A3 MDH2 APRT CPPED1 PCMT1 ANXA5 RO60 S100P SOD2 PKM LGALS3BP PSMA6 RPS15A AHSG OS9 SOD1 MIF ADSS2 HADHB EIF5A IFIT3 LGALS3 PKP1 COL14A1 NT5C GSTO1 TACSTD2 AKR1C1 PAFAH1B1 SCIN RPSA KRT16 CCT2 RPL22 UBE2NL KRT10 SERPINA1 ARPC4 EEF1B2 TGM2 PRDX1 ANXA2 HSPA1B GLRX ALB ABHD14B S100A8 LSP1 RPL18 C1orf116 THBS1 S100A11 CBR1 JCHAIN AKR1A1 ARPC5 PTPA USP14 CCT5 PRDX6 GFUS KRT78 EEF1A1 RAB1B FMOD ARPC5L AMY1A GDI2 TIMP1 HSPD1 PMM2 SORD GGCT SLPI TCN1 FOLR1 B4GALT1 LHPP ALDH3A1 CALR HSPB1 CTSC LRG1 CAPNS2 TXN ANXA3 ARF1 HNRNPH2 RBMX BPNT1 DPP4 OLA1 FN1 H2AC18 PGLYRP2 TNFSF13 CCT8 RAB5B GMPPB CUTA ALAD CAP1 PYCARD RPL30 APOBEC3A ABRACL WDR1 PSMD3 CMPK1 C1S ANXA11 ST3GAL1 MUCL1 MYL6 CFHR1 CST3 GDI1 TUBB2A SCGB1D1 ATP6V1H LDHA XPNPEP1 CFL1 HSPA4 GOLM1 B2M NDRG1 PRTN3 MMP7 LMAN1 H4C1 SERPINB5 ACTR3 AZGP1 CCT6A DSTN GPX3 HNRNPC GSTZ1 RAB27B IDH1 PAFAH1B3 PDCD6IP PGK1 ERAP1 PGD VPS4A SERPINB3 NSFL1C IL1RN RPS25 C1R LDHB AKR1C2 APOE RAN KRT86 PPIA KRT2 CALM1 FLG2 PRKCSH A2M CHID1 DKK4 STARD10 BLMH PGAM1 WFDC2 PSMA3 AGR2 G6PD ACADM NAPRT SERPINA7 CNDP2 ADH5 LXN GRN GNPDA1 DEFA1 GLO1 HBA1 STIP1 PRDX2 CSTB CORO1B PEBP1 PGM1 CRYZ NUCB1 AMBP KERA CD5L OPRPN YWHAZ RPL14 UGDH KRT12 SLC34A2 KRT36 STOM KRT14 AK1 RARRES1 KRT9 HYOU1 S100A9 FETUB PODXL SCRN2 PLA2G2A CDH1 ADGRV1 MX1 COPG1 RPL23 GSTP1 DCD AFM ARHGDIA CST4 GC SHPK ERP29 GPI HSPA8 CAPG CAPNS1 RPS23 HSP90AB1 DCTN2 MYL12A CLEC3B ANXA1 ALDH9A1 NSF PDXK NAGK KIAA0319L PCBP1 GPD1L RAP1B SOD3 GLOD4 PSMA4 MUC16 NAP1L4 RNH1 PSMB8 GAPDH CAMP CPNE6 ARPC3 MDH1 AZU1 CD14 NME2 SUMF2 KRT6B H1-4 PSMB1 NPC2 EEF2 LSR PARK7 SCRN1 SELENBP1 HLA-B TXNDC17 TKT ACTG1 ACTN4 SDF4 DBNL ACTR2 GSS PFN1 PAFAH1B2 MTPN CASP14 PRDX5 SERPINI1 TF COMT RACK1 ENO1 ACO1 MSN PSMB10 TAGLN2 KRT17 SCGB2A1 PRDX4 CCT3 PLTP HPX H1-5 HTRA1 ARL3 KPNB1 PSME1
